Paper: PMC12112434
Source: Rummagene, which extracts columns of genes from supplementary tables. Genes are given as human symbols even where the study used another organism, and not in the table's order.

Column: ijms-26-04915.nxml-Table_4-Antibody
Genes (7): ARID1A CD274 MLH1 MSH2 MSH6 PMS2 PTEN
